Gene lists read by software from the paper's tables and supplementary files (Rummagene). Names were converted to human gene symbols, whatever the organism studied; row order is not kept.

Genes (26): BTK CCL19 CCL2 CCL5 CCR7 CD44 CEACAM8 CTSC FCER1G FN1 HRAS ICAM1 IL10RA IL1B IL6R ITGA4 KLRF1 LIF LILRB3 MIF MME PIGR TAP1 TGFBI VCAM1 XCR1
Column: v1.xml-Table_3-Glomerular_expression_at_LN_flare

Genes (22): AIRE BTK CCL22 CD247 CD276 CD44 CEACAM8 CX3CR1 CXCL2 FCER1G FN1 IL10RA IL1B IL7 ITGAM LILRB2 LITAF NFIL3 PAX5 PRDM1 TIGIT XCR1
Column: v1.xml-Table_4-Glomerular_expression_change_in_NRs_vs_CRs_from_Bx1_to_Bx2

Genes (10): CFI DPP4 HLA-DPA1 ICAM1 IL13RA1 IRAK4 MIF MME NT5E PIGR
Column: v1.xml-Table_4-Unnamed_4

Paper: PMC9613357
